Paper: PMC6061473
Source: Rummagene, which extracts columns of genes from supplementary tables. Genes are given as human symbols even where the study used another organism, and not in the table's order.

Column: 239_2018_9855_MOESM1_ESM.docx-1-Gene
Caption: Supplementary material 1 (DOCX 26 KB)
Genes (7): MT-ND1, MT-ND2, MT-ND3, MT-ND4, MT-ND4L, MT-ND5, MT-ND6
